Paper: PMC5073994
Source: Rummagene, which extracts columns of genes from supplementary tables. Genes are given as human symbols even where the study used another organism, and not in the table's order.

Column: 12881_2016_Article_329.nxml--Gene
Caption: known or has been previously demonstrated to play a role in causing HI. (Table **1**)  Genes included in our HI panelTSPEARUSH1CUSH1GUSH2AWFS1WHRNMIR-182MIR-183MIR96DFNB59ESRRBTMPRSS3
Genes (25): CCDC50, CLRN1, COL11A2, DSPP, ALMS1, COCH, GSDME, EYA4, CIB2, CABP2, DIAPH1, CATSPER2, CDH23, ATP2B2, CRYM, ESPN, CACNA1D, EYA1, AIFM1, ACTG1, CLDN14, CLPP, CRYL1, CEACAM16, DIABLO

Column: 12881_2016_Article_329.nxml--Gene_1
Caption: known or has been previously demonstrated to play a role in causing HI. (Table **1**)  Genes included in our HI panelTSPEARUSH1CUSH1GUSH2AWFS1WHRNMIR-182MIR-183MIR96DFNB59ESRRBTMPRSS3
Genes (25): MYH9, GJB3, GPSM2, LARS2, MYO15A, KCNQ4, LOXHD1, MSRB3, ILDR1, MYO6, MARVELD2, LHFPL5, GRHL2, MYO7A, HGF, ADGRV1, MYH14, MYO1A, GIPC3, MYO3A, GJB6, GJB2, GRXCR1, KCNQ1, LRTOMT

Column: 12881_2016_Article_329.nxml--Gene_2
Caption: known or has been previously demonstrated to play a role in causing HI. (Table **1**)  Genes included in our HI panelTSPEARUSH1CUSH1GUSH2AWFS1WHRNMIR-182MIR-183MIR96DFNB59ESRRBTMPRSS3
Genes (25): PCDH15, P2RX2, PNPT1, SLC26A5, OTOG, TPRN, SMAD4, TJP2, STRC, POU4F3, SIX1, TRIOBP, SLC26A4, SERPINB6, TMC1, OTOGL, TMIE, POU3F4, RDX, SMPX, OTOF, PRPS1, OTOA, TECTA, PTPRQ

Column: 12881_2016_Article_329.nxml--Gene_3
Caption: known or has been previously demonstrated to play a role in causing HI. (Table **1**)  Genes included in our HI panelTSPEARUSH1CUSH1GUSH2AWFS1WHRNMIR-182MIR-183MIR96DFNB59ESRRBTMPRSS3
Genes (9): TMPRSS3, USH1G, WHRN, PJVK, ESRRB, WFS1, USH1C, USH2A, TSPEAR
